Paper: PMC4260527
Gene lists read by software from the paper's tables and supplementary files (Rummagene). Names were converted to human gene symbols, whatever the organism studied; row order is not kept.

Column: v1.xml-Table_1-Cancer_Diagnosis
Genes (5): BCR, HTT, MID1, QPCT, RTEL1
